Paper: PMC8059407
Gene lists read by software from the paper's tables and supplementary files (Rummagene). Names were converted to human gene symbols, whatever the organism studied; row order is not kept.

Column: Table_2.xlsx-OST_mutations-Unnamed_1
Caption: mutations across the 31 OTS varied from 7 to 194 mutations per tumor (median=36, **Supplementary Table S2**)  Click here for additional data file
Genes (1473): CHD5, ALK, DRC1, SANBR, KIF1B, D2HGDH, TPR, TAS1R2, OR52R1, TNFRSF13B, KNTC1, SFTPA2, PLD2, SLC35F4, OR2T1, SLC25A23, ZNF865, GTF3C3, ST14, NBPF15, ALDH1L1, ATOH8, LCA5, SCEL, ASTN2, SLC7A8, LRRC4, SLC4A4, TCHH, PCDH9, GATA3, KRABD4, EPC1, PODN, HECW1, GPRASP1, PTPRK, CEACAM7, RTTN, GUCY2D, ADH7, PCDH10, TRPV5, FBN2, NR1D2, KRTAP10-1, CUL3, SLC22A10, ARNT2, STAG3, MYOCD, ZNF471, ACTL7A, FCGR2A, DNAH7, KCNJ16, VAV1, DCAF8L1, NRXN3, LIMCH1, CD101, OR4C13, CCDC13, PDE2A, FSIP2, CYP1A2, SMOC2, OR5A2, TAFA3, CLGN, RALGAPB, IRF2BP2, SPEG, KLK9, LLGL2, DRC3, RFX2, LARP4, DMXL2, NOVA1, FRMPD1, OR13C3, OR14J1, SYCP1, PREX1, POPDC2, LYST, HELZ2, ABCC12, CD274, C3, PRMT8, CCR6, ADAM21, RRP12, HOMEZ, SRP68, DCDC1, EHBP1, PCDHA7, ADH1B, EPB41, ADAMTS7, POP1, C1orf216, HEATR3, BLK, NR2F2, GALNT5, SCN1A, PDZD7, MAST1, SLC30A3, MUC5B, MYO16, PLD1, MORC2, CDCP1, TUSC2, FOXI2, PLXNB3, SRCAP, MZF1, MTRF1, ZFHX2, ANKIB1, SLC9A8, PPL, PLCL2, FRMD4A, LDAH, CSF1R, CD8B, FADS3, PTPRZ1, ZNF224, AGRN, KCNJ6, CEP41, MTMR10, LRP2, PRB2, CANT1, NLRP7, CDH6, GASK1A, MYDGF, NDRG2, MAGED1, OTOGL, GALNT4, SEMA6C, TOP2A, ABCB5, LCT, MYOM3, POTEE, GBP4, HEG1, H3-3B, CYP4X1, WDR17, KRTAP3-2, UGT3A1, SRMS, SLC22A14, ADGRB3, AMER1, SERPINB12, ZNF92, MNS1, CCNF, MEF2C, ABHD17A, MED10, SPEN, GMPPB, NOG, FBXL2, YRDC, HELLS, OLIG1, LEUTX, GRIN2C, IER3, KCNH2, C16orf89, DIP2C, SEPSECS, CLTCL1, CYP4A22, NEMP1, ZNF341, SHC3, EMB, ZNF423, BRCA2, ASMTL, KLF5, PAFAH1B3, HHLA1, H4C2, PRSS1, BTBD8, SORCS2, KRTAP23-1, HHIPL1, ABCA12, SYPL2, KRTAP10-6, ALPK3, PKD1L2, NDST4, GEMIN4, PRDM1, MTMR6, FOXP2, RIMS1, ZDHHC14, TAB2, KAT2B, VPS13C, FZD3, UBXN6, MOG, VIRMA, HOXA11, TNNI3K, ZFAND4, TAS2R5, SERPINA4, PEG3, PCDHB12, ATP4A, CFAP251, RTL3, SLC12A3, TRIM2, OTOG, MROH2B, MRPL15, ARAP3, CDS2, CDH4, DMRT2, ATM, TNRC6C, NTSR2, MSI2, MARF1, DUS2, OR6C68, ZNF250, CDC23, MVB12A, ZFHX4, DSPP, MID2, MORC4, CCDC88B, NLGN3, HTR3D, FREM1, TBC1D26, SYNJ1, DEPP1, SF3A2, DENND4B, CDC42EP2, GRIK4, DNAJB8, COL5A3, SSTR1, TLL1, RSPH6A, HSD17B13, IGSF10, MST1R, SHISA2, CLCN4, PRRT3, PNMA3, BHLHE22, CEP192, SYCE2, COL11A2, NT5C1A, CCDC102B, MAPDA, ARHGAP32, SPRED3, ANKS1A, COL4A4, TINAG, MMP27, REC8, SP7, NPFFR2, RASL11A, OR9I1, CSNK1D, TLR4, PRSS56, NELL2, CRISPLD2, KLHL6, TMPRSS11B, NTMT2, NPHP4, DOCK7, PIEZO1, PCLO, MPHOSPH10, ZFAT, WNK1, PARN, RBM42, ALX1, MEX3B, MAZ, ZNF618, P4HTM, ECM2, IGF1R, ZBTB10, ARHGEF15, ZNF771, TCOF1, MYT1L, ITGA5, KRT3, EXOSC3, KHDC4, RTN2, PDS5B, CLPX, RLIM, CD2, CHAT, EGR1, ACSF3, FAM47C, DPEP1, KIFBP, ITGA8, AFAP1L1, ADGRB1, LDB1, FBXW10, HS6ST1, PRSS16, PGLYRP2, DEPDC5, SLFN12L, DBNL, CYP2S1, HIVEP3, PRUNE2, FOXRED1, FBLN7, PI15, STAR, GSTCD, LMO1, SEMA4A, OCA2, TEX15, RHBDD3, VPS8, LYZ, GRM2, PAXIP1, ADCY6, AHNAK2, ROPN1B, CMPK2, BUD23, IFNGR2, UGT2B11, SIPA1L2, INTS4, SLC26A8, PTK6, KIAA0319L, SALL1, EBF4, KDM4D, KRTAP4-9, ERICH3, PABPC4, PCNT, INTS5, PATE2, MME, NRAS, ZNF521, MSL1, IL19, IGSF9B, GIGYF1, CFAP65, CELSR1, NAP1L2, PCDH8, POU5F2, APC, B3GAT3, ZP4, SPATA31H1, GCSAM, RIPOR3, RINL, CNTRL, MX2, ZNF444, ANK3, CLEC14A, RPUSD4, CNGB3, ZGRF1, IHH, ETV1, CPS1, ITPR2, USP48, USP15, ETFB, PI4KA, MSH4, MYO5B, PDZK1IP1, EEF1AKMT2, MUC12, KRTAP10-4, NDUFS7, KLRB1, DOCK5, ZNF579, TP63, EPB42, FPGT-TNNI3K, C1orf87, FRYL, LGALS12, ADAP1, GPC2, KRT78, MIDN, BLNK, PRKAA1, CACNA1E, CES1, GAREM1, ZBED5, CSRNP1, SRCIN1, BTN1A1, ZNF687, FAM47A, MAN2B2, SERPIND1, ELP4, EIF4H, SLC9A4, INSL5, MAN2C1, ZZZ3, KIT, NR0B1, COL19A1, DQX1, SPAM1, ZCCHC12, AK7, PCDHB13, IL17F, APOB, SLC6A6, ZNF134, FLNA, ELP2, G0S2, CDH2, ZSWIM6, ASGR1, RHBG, GABRG3, NDUFA11, NOM1, DCAF1, KCNH8, AMOTL2, CLEC2A, ADAM28, NOLC1, EPN1, ZHX1, ADAD1, MINDY4, OR4Q3, NLRC3, KMT2C, KCNN1, CRY1, COL4A1, UBR5, PROX1, EPHA10, CLIP1, UNC80, TNKS2, NRXN1, IRAK2, MTSS2, NBPF1, MBOAT2, UBE2O, ALX3, MTM1, FGD6, GPR37, PITPNC1, LAMA3, PRDM5, DZIP1, SLC12A7, RBMS2, LURAP1, CTNNA3, SIDT2, SLC9A9, C1R, PDZD8, SVEP1, SENP2, OR4K1, FGFRL1, NUFIP2, FAF2, BAP1, CLCN1, GJB4, NHSL2, RABIF, JPH4, DKKL1, KRT75, OR2G6, ICAM1, CGGBP1, ACTR5, KANSL2, CCDC40, HROB, GRIN2B, ST8SIA5, C9orf152, RALBP1, HTR6, MUCL3, RALGAPA2, INO80D, PIGO, TNC, DENND1C, KCNJ14, NEDD4, KAT6A, OR1I1, RIN2, CYB5A, OR8U1, METTL5, GPR149, CACNA1C, ANKRD61, VPS35L, OTUD7A, MAPK1IP1L, SPDYA, ARID1B, OSBPL11, ZMYM4, CNTD1, ZNF543, FNBP4, AARS2, CYP4B1, ESYT1, TOPAZ1, TRIM71, WASL, RBM27, CNGB1, TACC1, STK39, GABRR2, SH2D3C, OLFML2B, NF1, TRAPPC10, ELL2, LMO7, SMAD4, CEACAM5, PLCB2, PROKR2, ARHGAP25, ZSCAN1, TM4SF4, SLC39A11, RNF128, SPAG17, DDX28, CNBD2, KREMEN1, HECTD4, ADAMTSL5, APBA1, LRRC4B, RP1L1, ABCC4, PPP2R1B, UNC5A, SMARCA2, OR7E24, ZNF629, RIMS2, ZNF280A, FYTTD1, GPR156, TP53, LEFTY1, NTM, ECT2L, EEFSEC, PLCL1, DENND2D, ZNF518B, KCTD18, TRAF7, NCOR2, NUDT6, LRFN2, ADARB1, CDKL1, SHROOM3, DUXA, STARD9, TMEM223, SMPD4, ZMYM5, KCNT1, DNAH8, CCDC158, THEM4, MCIDAS, CCSER1, GAB3, FAM50B, MYPN, PRDM2, URB1, TF, DGKK, CCDC102A, OR2S2, SPTBN4, TSACC, MTNAP1, ATRNL1, CARMIL1, ZCCHC13, B4GALT7, IRS2, USP49, COQ2, MAD1L1, FADS1, DPP8, P2RY6, RB1, MNDA, LPA, MYF6, IMMP1L, NDUFC2-KCTD14, HIVEP1, ANKRD26, BTN2A2, PSMA8, CFTR, COL14A1, EDN3, OR52I2, GNAS, RAI2, CCHCR1, ZNF644, SAXO4, TEP1, PZP, DCHS2, NPM1, PRG3, PABPC1, EIF4G3, CSF1, PCDHA3, TMEM35A, BCL2A1, GIGYF2, DCX, CPTP, CD40, HTR1B, SETX, GPR31, ITPR3, NLRP8, SPTBN1, HPS4, ORMDL2, TNRC6B, PRR14L, CIC, PHF20, EXOC4, UNC5CL, PGM1, NRIP1, FGG, UBE2D1, PAX8, COL12A1, AMTN, PCDHB4, NEDD1, POM121L2, RBM47, ELFN1, DPF3, CTTNBP2, EIF3F, DMWD, ZNF678, CCDC180, PML, SRRM5, RBFOX1, RBM20, MYBPC2, SUCNR1, CLTC, ARL10, CSMD2, TTC3, HFE, STAB2, SLC22A16, MYH9, TPX2, RSPH10B2, NLRP1, DENND2A, USP40, SHH, LAMB1, HS3ST4, RBM25, ATP11C, SNW1, ZNF875, GRIA4, ZSCAN4, ODF2, LRRC8C, SLIT2, LRBA, KMT2B, SULT1E1, XRCC6, C2orf69, SKOR2, GJC2, FNDC1, PPARD, TEKT2, LIMA1, RBM26, KIF26B, PDGFA, GABBR1, PRDM9, ITPA, NOX3, GHRHR, NOS3, PRKDC, MMRN1, DOCK10, COL13A1, CD226, PLPP2, USP2, CACNA1D, ENTPD5, KCNV2, FZD1, RABGAP1, ABHD2, ATXN2L, DDX31, KIR3DL2, SFMBT2, DDN, MAST3, SOD2, HEATR9, DNAH6, TOX3, PLPP3, GIMAP2, SPI1, ITGA3, OLFM2, SYNE2, PRR35, FBLN1, UTRN, FOXA2, AVPR1A, ZNF536, PIMREG, SUPT20HL1, PCDH15, GABRA5, PKDREJ, ANXA13, NFS1, IQCH, CREB3L3, POLR2M, PLA2G2F, MMP28, NACA, HNF4A, CLEC4D, OSGIN1, HMMR, RFC2, TGM5, PRPS1L1, EGFR, COL22A1, PCDH7, NDUFV2, SEMA5A, CHTF18, SLC44A5, MYH14, LILRB5, OR51I1, CYFIP2, CDH5, TTN, OR5H14, IQGAP3, SULF2, NQO2, RAB11FIP4, PTPRR, R3HCC1L, BCL11B, ACTR3B, AIRIM, ELAVL2, SYNGAP1, PTPN18, DBF4B, PARP1, GCN1, MYH6, MYO18B, BCAS3, CRISP3, SHISA6, TAF1L, SSBP3, DNAH9, ARFGEF3, FOXO3, SLC46A1, GPR161, SNX21, TMLHE, ZNF703, PPM1J, GPR37L1, CCDC148, NEO1, PRDM14, SGIP1, TM9SF3, RIF1, IL18RAP, ZNF740, ZBTB22, MRPS33, DHX57, OR10A5, BLTP3B, SNCB, PRICKLE4, CTSD, LRIG3, RNF111, CATSPER4, OR51G2, FAM168A, NRBP2, SIK1, IPO4, EYA4, LECT2, SLC9A3, ZNF516, PYCR1, CACNB2, ARSG, PPP2R5C, ZNF595, LRP1B, OXR1, INTS6L, BRCA1, IGFALS, PRR15, LMTK1, AQP4, MMUT, RAB2A, CTC1, UMODL1, OR5H15, OXTR, BAG6, ABTB3, DEF6, KIF21B, DENND5B, MUC16, BCL9, VWA3B, ATRX, TRPV1, CASP10, SLC2A10, LILRB4, CCR7, OR2G3, POLQ, SPOCK3, C7orf33, TMEM121B, CYP4F12, LRTM3, PLCE1, GPR55, RUNDC3A, MECOM, XKRX, PAK4, FHOD1, ANAPC1, SYNE1, LRP5, GNB5, CDK5RAP2, LILRA1, WNT5B, SH2D5, METTL3, BLTP3A, KRTAP2-1, SLC33A2, UBIAD1, CARD10, NID1, RAG2, MALT1, ESPNL, CD22, SERINC4, CRISP1, MRI1, ZYG11A, USF3, PDE6D, MYOM1, RHPN1, TYK2, RNFT2, SLC38A8, CAMTA1, CEMIP, SHROOM2, NPAP1, ADAMTS8, TAF6L, CPD, F2RL1, SHC2, CDK6, IGLON5, OPLAH, IL23R, EVC2, CA10, NTRK3, ZACN, ABCC9, SLCO1C1, DCAF12L1, MYH10, SLAIN1, GORASP2, REXO1, ATP6V0D2, TRPM2, CUL7, AFF1, CFB, RTF1, XIRP2, ITGB6, FKBPL, GGA2, PLCH2, UBQLN3, TRDN, THSD7B, OR2A14, H3-3A, DEFB136, TFAP2C, CHRNG, HEPHL1, ARMC5, DNAH11, NUDT21, RAI14, WDR62, LATS1, KDR, HOOK1, ANKRD12, OR2C1, SMARCD3, IFFO2, FBXL17, F8, NALF1, SACK1B, PRPH, ARR3, UGDH, GON4L, TMEM192, HEPACAM2, CILP2, COL5A1, SLC5A12, KNL1, PLP1, SLITRK2, COL9A2, CREB3L2, SIGLEC11, STXBP5L, CUBN, BOD1L1, AIM2, SPTBN5, SERPING1, TAF6, TEKT5, COL6A6, CHL1, OR52N2, RAPGEF3, AHNAK, BRD10, OR4D2, PSKH1, LCN8, FBXO48, TIGD3, ZNF354A, CLCNKB, STIL, COL20A1, CACNA1I, LRRC8D, DNAH10, TIAM2, ATP23, AFM, KIF2B, LAMP1, CHD4, CC2D1A, KCNAB2, NR0B2, SNX1, ZFPM2, CASKIN2, TMBIM6, RFTN2, FBLN5, ADAMTS12, KRT10, KRTAP26-1, ERICH1, ZBTB21, CLVS1, ORC2, SLC39A10, SAMD7, DSCC1, SUMF1, DIAPH2, FHL5, CLDN6, ADCY4, CEP164, EPB41L3, N4BP2L1, BCL2L2, DMRTB1, KCTD20, COBL, IMPG1, MUC19, HIVEP2, RFC3, TPM1, TRAK2, IP6K1, GLCCI1, MUC2, SCAND3, NEB, FOXN1, TULP3, WDFY1, EP300, MAP7D1, RNF126, TTC7B, PSKH2, FLG2, POLE, PLEKHG3, FMO5, CRB3, FLG, TBK1, KYAT1, KDM4A, PARP8, PCNX1, WNK4, KCNC1, TTC39A, PKHD1, CHRNA1, ZNF761, PADI1, ANKRD24, SOD1, CACTIN, ALDH1A3, TNS4, HSP90AA1, GALNT13, MEGF10, PCDHA8, RPRD1A, GABRR1, ANO8, THSD1, USH2A, CARD11, GAL3ST2, SLC39A3, CDH20, CSF3R, GIT2, CDH9, SLC12A1, CILP, CMTR2, TCF3, ARID1A, CDK13, MDN1, CA9, FGFR2, MIER3, CPXM1, NISCH, KCNC2, PHIP, SPATA31D4, GPATCH2, NPC1L1, LEMD3, MAP1B, DRICH1, HYDIN, C9, FOXP3, PAQR6, OR10K1, SQOR, TNPO2, MYO1G, ZNF708, RNF32, CLSTN2, TSHZ3, PTPRM, SPATA31D1, HPD, MAD2L1BP, LRRC8B, SACS, TASL, SIGLEC9, ARSI, JRK, CLDN16, JARID2, RGMA, BCAT2, TBC1D12, OR5D13, RAG1, CAMSAP1, RYR2, SCRIB, C22orf42, MEX3D, TRPM1, TMEM215, FOXG1, TSC22D1, RYR1, TIFAB, ARAP2, CYLC1, FCHO1, ANKFN1, OR10S1, OR10Z1, DRP2, HHAT, MAN2A2, RIPOR2, ZNF546, AHCTF1, RGP1, RSAD1, PLEC, SCG2, EPB41L4A, SEC24B, SH3PXD2A, NAALADL1, NOX5, HUWE1, OR4M1, MFNG, CAPN8, PCDHB3, SNAI3, CMYA5, FAM204A, OR2T34, DHRSX, ZNF302, TAMM41, NPY1R, DHRS7B, CLEC6A, DMXL1, ANO4, PDCD11, RBMXL2, FOXH1, PRSS57, MAGEE2, CSPG4, NKX2-3, PAX1, SLC19A1, CYP4F22, DLC1, TMEM181, SERPINA6, PCSK4, DDX55, ATP9A, OR1D5, MUL1, TRIO, ADAMTS16, CACNA1A, NBPF10, ZFHX3, EEIG2, ATG9B, MARCHF10, CGRRF1, ANGPTL1, CHP2, DNAJC13, MRM3, KANK3, TENM3, RNF41, MX1, JHY, LRRIQ3, COL25A1, MFSD6, COPS7A, GML, GRM5, SYT7, ERN2, BTBD17, SART1, PKD1L1, ARHGAP21, SHC1, DST, ACP3, CD79B, SIGLEC1, PPP1R3D, ABCA13, DGCR2, MTUS2, MAPK4, GPR179, LY75-CD302, SNRNP200, C18orf63, TMEM156, DENND11, TSC2, KRTAP5-5, KAT2A, CLEC4A, GPRIN2, WLS, PTGER2, NRK, CHST4, ZSCAN2, ARRDC2, PIK3R2, ERRFI1, P4HA1, FCRL4, VCP, PLEKHH1, SCAF8, WDR90, KICS2, NLK, CKAP5, TTYH3, ANKRD36C, INF2, ADCY1, KLK10, EEF1B2, PTPRH, NME1, ADIG, CSMD3, CARD6, SFT2D3, IGSF8, FOXD4L1, GPRASP3, ZNF280B, ERMN, ZNF747, LRTM2, CDKN1B, TLN1, PLEKHM2, NRXN2, UNC13B, CPSF1, TBXAS1, CPNE6, CNKSR2, ERCC6L, BRD7, IL22RA1, TSPAN17, TMEM25, TFCP2L1, PCDHGA11, CORIN, STOX2, CYP4F3, MGAM, RPS6KA4, MGRN1, KNDC1, RHOBTB2, GIPC3, TFR2, ARL14, ARID5B, IGF2R, TJP2, ZNF470, ASTL, PLCD1, TFE3, ARMCX4, TGM7, H2BC12, GRAP2, SKOR1, LPAR3, TNS3, SLC2A14, KCND1, KCNK15, MYO6, KBTBD6, PPP1R3A, CYP2C9, TECPR1, PRR32, HEATR1, ANKH, NPTXR, SPRY2, ISY1, GRXCR1, ACIN1, UNC50, NUP210L, USP6, MYO5A, OTUD4, BAHCC1, RCSD1, PKHD1L1, DOCK2, ASB10, CYP26A1, PUS10, SORBS2

Column: Table_3.xlsx-MuSiC_smg-Supplementary_Table_S3_Analysis_of_SMGs_by_four_algorithms_of_MuSic_MutSigCV_oncodriveCLUST_oncodriveFM
Caption: define SMGs and considered as positive SMGs with at least two methods detected ( **Supplementary Table S3**)  Click here for additional data file
Genes (6): FOXO3, FGFRL1, TP53, H3-3A, OR5D13, RB1

Column: Table_3.xlsx-MutSigCV-gene
Caption: define SMGs and considered as positive SMGs with at least two methods detected ( **Supplementary Table S3**)  Click here for additional data file
Genes (6): C2orf76, SAXO6, RB1, ELAPOR2, RPS29, SH3BGRL2

Column: Table_3.xlsx-oncodriveFM-GENE_Name; Table_3.xlsx-oncodriveFM-GENE_ID
Caption: define SMGs and considered as positive SMGs with at least two methods detected ( **Supplementary Table S3**)  Click here for additional data file
Genes (5): FOXO3, TP53, MEGF10, BRD7, SYCP1

Column: Table_4.docx-0-Unnamed_0
Caption: neither of these factors in our cohort was associated with PFS or OS ( **Supplementary Table S4**)  Click here for additional data file
Genes (12): CDK6, TP53, RB1, DST, PCLO, RYR2, CDKN2A, MYC, DNAH11, F8, CDKN2B, H3-3A
